Paper: PMC12021041 (part 2 of 8)
Gene lists read by software from the paper's tables and supplementary files (Rummagene). Names were converted to human gene symbols, whatever the organism studied; row order is not kept.

Column: ADVS-12-2413819-s001.xlsx-Kidney-gene
Genes (1372): TULP3, HIBCH, PLPP3, PTPN12, HSPA5, CD2AP, LDB2, RPS2, SNRNP70, BCKDHB, MAML2, SERPINI1, FBXO21, MAP4K3, SPIRE1, PPP1R12A, QKI, SYNJ1, HMGB2, PKDCC, MTCH2, CELF2, HPN, CD151, NPC2, TCF4, MIPOL1, RARB, RIN2, TPCN2, LRP2, EGFL7, NSD3, OXR1, TSC22D1, DPP4, GAREM1, C2CD2, TP53BP1, MAP1B, SH3GLB2, IKZF1, SNRK, SORL1, KDM6A, CTSS, KTN1, SPARC, ASTN2, DIAPH1, DPF3, SEMA3B, TCF25, GHR, SPTAN1, SLC16A9, PLD1, UBN2, THSD7A, RPL37, USP3, VIM, TSPAN5, CFI, GRN, NPL, ATP5F1B, MEF2C, KMT2C, PPP3CC, GPC5, WWOX, IFI6, UTRN, TMEM87A, FXYD2, TRABD2B, RRBP1, BRWD1, STAT1, RIPOR1, SOX5, CCBE1, CP, EXOC3, MNAT1, RPL12, PDZK1, P4HA3, DLG1, CNNM2, PTPRB, IGF2R, NBEAL1, ST18, SNX2, PER1, DEFB1, SH3BP4, WWP1, RPL7, SLC25A29, APBB1IP, SBF2, ABHD12, ARAP2, COL18A1, RPL13, EPC1, HSP90AA1, TRPM6, SERPINH1, DISP1, DOCK7, KCNJ1, CD9, PARD3B, PTPRJ, RPS7, JPT2, PTPRO, VPS13B, MAGI1, MYOM1, VCAN, SSH2, PIGR, ELMO1, NCOA7, SFXN2, CNTLN, SHANK3, SLC4A4, NCOA3, PPP3CA, PTH1R, MYO5B, APLP2, PAWR, SLC16A10, FAF1, NDRG1, MGA, COP1, RPS20, CAMK2D, IL1R1, VPS13D, SLC1A1, EXOC4, NEDD4L, STRN3, ARHGAP24, LRBA, GAS6, SEL1L3, HECTD4, LAPTM4A, NFIA, SCNN1A, NDRG2, PPM1K, TRIP11, PRKCA, ECH1, BNC2, THRAP3, KHK, KCNJ16, MICU2, DCAF6, SCNN1B, PABPC1, TUT4, RPL35A, SDCCAG8, FOXP1, RPS11, TNXB, PDIA6, JUN, RPS14, NDUFS2, CD48, UBE2E2, B4GALT6, SETX, HSP90B1, AFF1, DSP, EPCAM, DOCK8, MAFB, DAB2, GATA3, DCBLD2, KMT2E, COX5B, ARHGAP6, NPAS3, RALGAPA1, EXT1, ZMYM2, TBC1D4, NES, LY86, CEP104, MYO1E, SEPTIN11, VAPA, PBXIP1, OXCT1, PPFIBP1, SUCLG1, RYR2, PLCG2, GCC2, SLC5A2, PRKCH, MDH2, ACAA2, CEP85L, SLC12A3, PTPRG, SLC22A8, ATRX, TPK1, EPS15, PRLR, ATRNL1, HNRNPDL, DRC11, LCP1, CCDC198, CAPZB, MYO6, SOX6, MSRB3, SMIM8, DAPK1, MYH9, ATP5PB, ZNF704, LAMP1, PM20D1, KLF6, USP47, NAALADL2, RASSF8, STK38, HS6ST3, ANO6, SMARCC1, FHOD3, LRRFIP1, MTCH1, CTSH, RAB3GAP1, SP100, TFAP2B, TTC13, GLUL, MAGI2, RORA, ZNRF3, SMC6, COL12A1, PTPRQ, BMPR2, KCNJ15, IQGAP2, CCNL2, FAM149A, DDX3X, CCSER1, TEAD1, SRSF11, ECM2, SPINT2, DYSF, CLINT1, FLNB, GPHN, THADA, RCAN2, DTNBP1, MAGI3, ATP8B2, PSAP, LCORL, TXNIP, ADD3, UNC5D, RAI14, CANX, SETD4, LAS1L, C6orf62, DOCK1, LPP, SRSF6, PPM1B, ACADM, NFKBIZ, VEPH1, EBAG9, CC2D2A, WASL, ST8SIA1, LAMA2, BMPR1B, GPD1, LAMP2, HK1, ITSN1, ITSN2, STK39, SNX5, R3HDM1, HVCN1, TOP2B, OAZ1, KLC1, STN1, AHNAK, TENT2, SESTD1, PLA2R1, SPTLC3, MACROD2, MRC2, PTPRC, ZFAND6, PHLDB2, TRPM4, DTNA, MGAT5, CTDSPL, DMGDH, RNF152, MORF4L2, RNPC3, CA2, MED13L, OGDH, RERE, TMEM131L, PNISR, HACL1, CLU, EIF4G3, AKAP7, CDK14, ADGRE5, HNRNPL, EEF1G, ADH5, CLIC4, CCAR2, SPON2, EEF2, LCP2, TNRC6A, SLC8A1, RABGAP1, ADAMTS9, GOT1, HEPACAM2, KIDINS220, TRPM3, CBLB, ANK2, MYO5A, HAO2, TSC22D3, COX17, NCKAP1L, SLC16A3, RPL13A, KIF27, PPP2R3A, PPP1R9A, RAB24, NRG1, ENOX1, RAPGEF6, DAPL1, ST7L, ITPR3, GPAT2, ADGRF5, PPP2R5A, SLC25A13, ERBIN, SLC9A9, CAMSAP2, TET2, ASAP1, B3GALT5, STAU2, CDC42EP3, BRD2, MICOS10, EML5, ATP6AP2, CCPG1, DPP6, MSI2, DDN, TACC1, HNRNPA2B1, FNIP1, PROM1, PGCKA1, CHCHD2, CEP290, RNF130, SLC12A1, TSPAN1, TGFBR3, GPRC5B, NPR3, ADAMTS12, RNF10, NELFB, DDX42, HGD, MFF, DICER1, KMT2A, MAP3K21, IFT88, SRSF4, CRIM1, TPR, CNTNAP2, HECW2, DISC1, ITGAV, SDC4, JAK1, SMC3, SRSF5, LAMA1, NFAT5, BCAR1, RESF1, SERPINF2, C1R, BICDL1, PRODH2, HDLBP, CPT1A, PEBP1, SLC9A2, EGFR, MYO1D, PVALB, SGCG, ECHDC2, VPS41, LAMA4, SLC25A3, RALGPS2, GPCPD1, FYB1, TBC1D5, DGKH, CEMIP2, MYO10, A2M, DDX10, MYL6, RBP5, IGFBP7, CLYBL, C3orf70, NCOR1, ATP1A1, B3GALNT2, PCCA, UBB, SNX9, HNF4A, DHX9, ROBO1, KANSL1L, EZR, PC, BTBD9, SQLE, CARD10, PIK3C2A, P4HB, VMP1, MAML3, MYO9A, VWA8, PTPN13, SPTBN1, NOP14, SNTB2, MAN1A1, RPL6, CGNL1, MTSS1, COLGALT2, GMDS, ITGA6, LRPAP1, S100A6, FXR1, ROCK2, FRMD4A, CPNE8, PTGES3, DDX27, RIN3, SLC43A2, DHX36, FRMD8, DOCK4, RAPGEF4, NPNT, PPARA, SMAP1, ATP8A1, CD81, TGFB2, RCSD1, ATP5PO, MAP2K5, ANKRD17, ALDH8A1, SIK3, ADGRL4, EHBP1, KDR, SORT1, NCKAP5, RPL9, TMBIM6, RGS2, TCEA3, PDE1A, IER2, FNBP1, EPAS1, CADPS2, STXBP4, SPATS2L, WIPF1, ZBTB16, HERC1, SLC47A2, GKAP1, USP24, FNBP4, GLDC, CDK5RAP2, COBLL1, CYP51A1, ERP29, NISCH, ZCCHC7, PICALM, ZNF385B, LAMA5, COL4A3, ERCC3, CCDC88A, ATP2A2, TASP1, MLXIPL, NR3C2, S100A12, APBB2, MYLK, SFRP1, RABAC1, EML4, SKAP1, SETBP1, RUSC2, MAP3K5, DENND1A, CHCHD3, BKGD, SPRED1, NIBAN1, MSMO1, FAM13A, SLC13A1, ARID1B, RIF1, SRRM1, ANKRD44, ACO1, ATP2B1, FBXL17, NKTR, LRRC1, CFAP54, NDUFB2, BCL2L13, ENDOU, ZNF462, USP34, TAF1D, CERT1, GNAQ, FLT3, DYNC2LI1, DOCK2, ETV6, ENPEP, PRKAR2B, FYN, FRAS1, SLC25A21, MYH10, RPL19, OSBPL9, RALGAPA2, GRID2, SGK1, MBOAT7, DNAH11, RPL24, INSRR, SLC16A4, PALS1, CACNA2D3, SLC27A2, ACTN4, CUBN, AGBL4, DOCK10, TAOK3, RPL23, LYN, TFPI2, CA12, PCNT, ADAM12, CARMIL1, STRBP, CALM2, COX5A, KIF13A, PIP5K1B, CHD2, ITGA9, FMN1, AKAP9, CSMD1, RBM39, LDLRAD4, ARHGAP22, CCDC66, SDHA, SLC4A7, SMAP2, PDZK1IP1, OSBPL3, ARMC12, IMMT, G6PC1, NUCLEOLIN, KAT6A, ZNF644, TTC28, GRB10, KLHL31, TUBA1B, CNBP, TBC1D14, SCIN, COLEC12, JUND, CSNK1A1, RPS13, AHCYL2, FAM204A, THRB, CD200, PKP4, DPYD, TBC1D1, ASXL2, EXOC6B, TLN1, ATP2B2, ZNF276, TPT1, ECHDC3, ACLY, SEC14L1, WDR72, PCK2, EIF1, PTBP3, RANBP17, CCDC93, ANXA2, PIK3CD, TRIM33, ACY1, RNF213, ITGAM, EVI5, PTPRM, PDS5A, EYS, RPS12, SUGCT, GRAMD2B, KBTBD12, LONP2, AGPAT2, LAMB2, TOP1, SLC5A12, IGFBP5, XPNPEP2, ARFGEF1, DNAAF9, ACAA1, SLC17A3, C1orf141, RBPJ, ARHGAP31, CTNNA1, EIF2AK4, SON, ROR1, SFMBT2, SPATS2, NME2, COXFA4, RPS6KA6, KDM5A, RBM5, ULK2, UGT1A6, PLEKHA5, FAM13B, ATOSA, APP, RAPGEF3, SCP2, PDE3A, BICC1, UVRAG, LAMB3, SLC7A10, MET, SORD, PDE4D, MST1, CDC50A, RNF207, SYNE2, CDKN1C, RPL4, MDGA2, PLXDC2, KLF7, KLHL13, ARFGEF2, PLEKHH2, CSPP1, NEDD9, PECAM1, SSR1, APOA1, SMCHD1, PID1, TMED9, CDC14A, MECR, TBCK, SF3B1, PLS1, HSPA8, SDHB, SORBS2, DDR1, SLK, GCDH, FNDC3B, C8orf58, ATXN1, SLC44A1, CNDP1, MAOB, SDR9C7, UACA, DOCK11, GULP1, PLCE1, ATP5MC3, PHACTR4, EEA1, PTPRD, SH3RF1, HMCN2, FBN1, COL4A2, FRY, IFT74, PDE7B, ACSS3, CAT, CSDE1, SBNO1, LRCH1, PTK2, COL27A1, NCOA1, ADAMTS6, ATP5PD, VCP, THSD4, SLIT2, PABPN1, CD63, PIK3C2G, GTF2I, EPS8, XPC, CCDC141, BPTF, PDE1C, GOLIM4, TINAG, OSBPL8, CTSZ, SLC22A1, NAP1L1, CLIC5, DDIT4, BCAR3, SLC22A5, PTBP2, FGFR1, LARGE1, TMCC1, NEURL1, SNX29, TTC7B, RBMS1, PATJ, MCCC1, FKBP5, RPS6KA2, CHIC2, SLC22A6, SLC2A2, BBX, SLC7A7, RALGPS1, TRIM44, S100G, PREX1, KLHL25, SRGAP1, SRGN, ELOVL6, TBC1D8, CHKA, MAF, NPHS1, MLLT6, ALDOA, ARHGAP32, ATP6V0A4, PKHD1, ATF7IP, SYK, UGP2, DOCK5, CDH6, FTO, ZNF326, SLC16A12, TNIK, IL15, MITF, OSMR, ADAMTS1, GOLGA4, USP15, VEGFA, MACF1, ENO1, DNAJC10, SYTL3, MEIS2, FOXD1, VPS13A, PARVA, GRK5, PARM1, B3GNT2, NR4A1, EPB41L4A, AOAH, RGCC, CNDP2, PLAT, ARHGEF18, GLIS3, NUCKS1, KYNU, SLC29A1, ATP6V0D2, PNRC1, CYC1, MOB3B, UBR5, PUM2, ADGRL3, PITPNC1, CTNNAL1, RPS9, FOS, NTN4, TRA2B, DPYSL3, USP16, ARHGAP29, ESRRG, TOX, CDH16, IPCEF1, IL6ST, CRYL1, ARHGEF12, XRCC5, ALDOB, FAM234A, COL6A1, SETD2, LTBP1, ACSL1, ACAT1, PLEKHO1, FNDC3A, ELP4, KLF12, PLXNA2, PNN, GAB2, SMCO4, SMARCA5, ZBTB7C, PFKFB2, RASAL2, HADHA, ARHGAP26, NPR1, CALD1, BCAP29, EPHX1, GNPTAB, PCSK5, CD84, STX7, ATP5F1A, SLC25A37, ARHGAP10, MGP, ARHGEF7, CTIF, ARHGAP15, ZNF827, RPLP2, IP6K2, INPP4B, XRN1, RFTN1, SRSF7, SLC34A3, HSPB1, UNC5C, CAST, PPIG, FARP1, CHD9, SEMA5A, KL, PSMB10, UBE4A, MAN1A2, TMTC1, HOOK3, TMEM135, EVC, WWC2, CMIP, PAN3, GATM, UQCRC1, DYNC1I1, EEF1A1, DDX17, MAP4K4, RPS6, SERBP1, NRP1, SAT1, TYRO3, FKBP2, NDUFA1, FMNL2, GGNBP2, IDH2, NCKAP1, TBC1D32, SLC39A10, TSHZ2, TBC1D9, KLHL3, PLBD1, ZBTB20, ZNF609, NFKBIA, FRMD4B, HOXB5, PARD3, EP300, KANK1, TMEM131, EPB41L1, ARL15, PCM1, RSF1, UBR2, NUMB, PRR14L, DACH1, RBM26, SULT1C2, EVC2, RGS1, EBF1, FBLN5, NBAS, HECTD1, PTGS1, SLC17A1, ERRFI1, LARP7, CEP350, COL4A1, CPVL, RUFY2, PFKP, SLIT3, ZHX3, DNAJC1, KIF5B, SAFB, BMP2K, ITGB8, LRRC9, FERMT2, PIK3CB, RBM25, P3H2, ALDH1A1, WDFY3, BANK1, INSR, PEX1, NUP93, LRRC8D, TENT5A, FAM133B, AUH, BRD9, CALM1, AFDN, NHERF2, CENPC, IL4R, FNBP1L, LIFR, LRP1B, CSF1R, HAAO, ARHGEF28, AGAP1, JMJD1C, ARHGAP5, EPB41, DCDC2, ZSWIM6, TIMP3, MEF2A, LIMCH1, DYNC1I2, SETD5, RIPOR2, EMCN, HNRNPR, DENND4A, LGMN, VAV3, ITGB1, ACADVL, TOB2, AFF3, HNRNPA1, ALDH1L1, TM7SF3, SLC4A11, UMOD, SECISBP2L, DDX5, ATP6V1H, PLPP1, LAMB1, CYP11A1, CNOT1, ZNRF2, KIAA0825, SCCPDH, SEC62, SLC13A3, ARHGEF3, DYM, SLC26A4, RAB2A, TCN2, RAB43, CHN1, WWC1, FOXN3, EPB41L2, PDE10A, TMF1, SEC63, UBAP2, PDIA3, ZFHX3, MTARC2, NECTIN3, ITGA2, HRH1, CERS6, ABLIM1, SGIP1, TRIT1, TUT7, CLMN, RAP1GAP2, BLTP1, CHP1, GFM1, TDRD5, ITCH, CXCL12, HMCN1, CPQ, UPF2, LYST, FBXO11, NEO1, RAPGEF2, PHIP, SRSF10, DLG2, KIAA1217, PBLD, ZFC3H1, ECI2, FGGY, KYAT3, PHYHIPL, HSPH1, HDAC9, ABCC4, ACOX2, MROH2B, PLXNC1, SCLY, ACIN1, BCLAF1, RPS16, RAD51B, MYCBP2, CEP112, HSP90AB1, PRKCB, WNK1, SIPA1L1, RRAD, FAT1, DDX60L, NIPBL, SLC25A4, NME7, EHMT1, CNTRL, TRAK1, DNAJB7, GPX3, MARCHF1, NPTN, RPS26, ABCA9, CLDN8, CAPN2, MFHAS1, FCHSD2, LUC7L3, MYOF, ATP8B4, BAZ2B, MATR3, KCTD1, CLDN4, TKT, PDLIM2, HSPA9, EIF5, ATXN2, MME, RABEP1, NPHS2, ARGLU1, OGA, RBM6, PREX2, NMNAT3, AP3B1, RBPMS, VPS13C, CA10, CATSPERB, ANK3, ARHGAP12, LGR4, ETS1, WDFY4, DOP1A, RHOBTB1, RPRD2, GIGYF2, SLMAP, SND1, PRPSAP1, CTSB, RAD50, RUNX1, TCERG1, SCAPER, SENP6, TANC1, ASAP2, ATF6, ADK, RBBP8, INPP5D, EEIG2, RGL1, DIP2B, IER3, ANKS1A, HACL2, HNRNPM, TMEM178A, CLK1, CCAR1, COL4A4, ITPR1, SHTN1, SLC34A1, FYB2, USP9X, TRPM7, FAM151A, EPB41L5, SNAP91, RBBP7, CALR, PUM1, HECW1, EEF1B2, FIGN, MINDY2, WT1, SLC22A24, CKB, CDKL1, KIRREL1, CLSTN1, COBL, AQP2, AGXT, USO1, VPS8, BHMT2, ABCC2, PDCD6, MECOM, DCLK2, COX4I1, EGF, NBEA, SEPTIN7, COL6A3, CHD4, CPNE3, PIK3AP1, MNDA, FHIT, CUX1, CHD6, ITGB5, NFE2L2, TRAFD1, TINAGL1, MYO1B, MYZAP, HAGH, PHLPP1, ARHGAP21, TMEM117, PDE3B, PRKD1, C7, CRYAB, ARPC2, MAPT, BCL2, C1S, IVNS1ABP, CTTNBP2, TNRC6B, GALNT13, ARPC1B, TRIO, ATP11C, EIF4G2, HLA-DQB2, LIN7A, ARMCX2, TDRD3, GCNT1, GMPR, LMO7, TRIM37, NNT, RPS19, ATP1B1, SYTL2, PLCB1, ANKIB1, SENP7, MGAT4A, ARID4B, PLEKHA7, HSPA6, SEC31A, MKLN1, TNS3, NUB1, ZNF618, DZIP3

Column: ADVS-12-2413819-s001.xlsx-Large_intestine-gene
Genes (1761): SMC3, WARS1, CTSZ, SNX3, SLC49A3, MCM3, ENO2, PFDN5, CD3G, GALNTL6, DNAJC1, PAK1, ERP44, SRRT, RPL10A, GJA5, LIFR, CNN3, IVNS1ABP, LINGO2, PSMA3, DEK, NOP53, LAPTM4B, TANC1, PTGES3, HMOX2, UBXN1, CSGALNACT1, EEF1A1, MAN1A1, RCN1, MINDY2, RABAC1, LPAR6, MRPS6, DUSP2, CCDC107, GTF2A2, CSF1R, TRAF3IP3, LAMTOR3, EGR2, ASPN, CHAC1, RAB1A, PRXL2A, SNRPC, SPAG9, SERBP1, UTRN, EIF4A3, RBM44, ADGRE5, RPL35A, CWH43, CHCHD7, EGR1, TMBIM4, GIPC2, AKR1A1, MPZL1, ANKRD28, CD74, MMP28, ATP5F1A, TUBA1C, PEAR1, DAZAP2, MAFB, GADD45G, SLC23A1, GPRC5B, PLIN2, SAP18, BCAP29, RPS5, SYBU, SEC14L1, SRPRB, ANXA6, PHACTR4, GCSH, TOPORS, HDAC9, CSDE1, RAB24, BCAR1, CTNNA3, LUM, PPM1A, STAT1, APOLD1, FKBP11, MGAT2, GLIPR1, MYBPC1, PROCR, MYADM, SPATS2, PSMB1, PARP2, DUSP5, SLC49A4, ERH, PAFAH1B1, PRLR, CRIP2, CTR9, PAIP2, SNRNP200, RHEB, IFT25, GZMA, PRKAR1A, SKAP1, FBXW2, LRRC8A, LLPH, LCP1, SCO2, EXOC3, CXCL16, NIBAN1, BNIP3, KIF5B, AAMDC, ITGA6, TIE1, AKAP7, ADK, GPC6, CD2, RAC1, MIER1, ETNPPL, CAMLG, SOX17, BHLHE40, IL7R, LRRC70, MACROH2A1, IER2, FSTL5, VPS13B, UMAD1, BEST1, COL14A1, MRPL1, TOMM20, NFIA, EPHA6, STAT3, EGFL7, SLC15A4, LTB, ERRFI1, PSME3IP1, WDR1, ICAM3, SRPK2, TLK1, DDX21, ACAD11, LIMA1, JAG1, LRP10, OPTN, GLO1, DDX3X, CAPZA1, RILPL2, LRRN4CL, MECOM, IGFBP6, SLC25A4, MYOC, FGF7, ABCA8, KTN1, UBR1, AP2A2, TLCD1, CERT1, UBB, SPON2, CCDC174, PRELID1, LY86, TUBB6, RPL13, ERCC6L2, RPL36A, PSMB10, RNASE6, MEOX2, DNTTIP2, P4HA1, CCDC80, TAF2, FBLN5, CYBB, CTSF, GRN, SHANK3, MCUB, KCTD10, DEFB1, RPS23, PRPS1, PLEK, SFRP1, ACOT13, LRRFIP1, KCNE3, TIFA, PDCD6, PPP1R10, SEPTIN11, ELK3, SLC35B2, BMP2, GNB1, PSMB6, CD36, RBM18, PABPC1, REEP3, HPCAL1, PLCG2, HAPLN3, PPP2CA, NFIL3, MCOLN2, ADA, NR4A3, UFC1, SH3GLB1, JMJD6, NUCLEOLIN, RAB30, VDAC2, GLRX5, NFE2L2, NENF, RORA, EDF1, RNF8, EIF4A1, CD3E, RRAD, PRSS23, SSB, PSMD2, HSPA8, HDLBP, RAB2A, SGK1, SLC39A1, H2AC20, IGFBP2, ATRX, TNFRSF1A, CTCF, RYBP, RPN2, HEBP2, PDIA6, HNRNPA0, CLIC1, TBC1D1, BAG5, ADSS2, ATP6AP2, CLEC14A, SPCS3, MID1IP1, CCDC50, PARP1, PNRC1, PDGFRL, AIG1, CDC25B, ELK4, ICOS, S100A6, GPNMB, PDLIM3, ADAMTS1, PITHD1, NCOA7, ALDH2, RPL9, DGKB, TAGLN2, MIMS2, SEC24A, OXA1L, CAPNS1, SNCAIP, LAPTM4A, STK3, ANKS1B, HID1, PPP1R12A, HES1, CYLD, LAMTOR2, CD40, OAZ1, DTX2, RBM23, HLA-DMA, PPP2CB, SCARA3, CPQ, HEXB, NOL7, HSP90AA1, RGL2, MAFF, NAALADL2, PREX1, EFCAB8, SRSF11, CFLAR, CCN5, CLU, FLRT2, FOXP1, PCMT1, REEP5, IFRD1, ARPC1B, TXNDC5, SPTY2D1, LGMN, HSBP1, ALOX5AP, PDGFC, ARPC2, NAV1, CYBA, IFNGR2, EFNB2, MAGI2, GPR171, COL6A2, TNXB, GRK3, SLC38A2, NAMPT, SMARCA5, MALT1, GPATCH11, ENO1, SIAH2, SUB1, FBXO34, EMP3, PTPRM, RGS13, MNDA, ANKRD17, IL10RB, CD44, PSMC5, ZNF662, CTSS, MARCKSL1, PCBP1, UPF2, SMCHD1, RBPMS, DHRS7, ATP2B1, CD109, ISLR, RNASE4, KLF7, CCT7, H2BC26, TM4SF1, PIK3R1, DHX9, DNAJA2, GNAI1, GRB2, NDE1, CTSB, FCER1A, WLS, MAP3K5, TARS1, FXYD6, GMDS, HNRNPH3, MAGED2, CHP2, TAF7, SUCO, LYVE1, ADI1, BIN2, GLUL, NPTN, PLEKHA5, MAP2K1, PA2G4, SF3B1, MYH10, CNN1, AGPS, ARL8B, SORBS3, SULT1C4, CKS2, APOE, SLAMF1, GNA15, NABP1, NIPAL1, MYLK, TSPAN5, DLL1, TPT1, F3, COPS9, ESAM, NPC2, SRP14, CAPZB, ARHGAP29, SLC40A1, PPP4R2, GSTK1, CHMP3, DERA, FAM13C, TSC22D3, ACTN4, FAM120A, TPST2, RAB11A, CHCHD2, PPP4R3A, SNTB2, IGFBP5, NEXN, ZDHHC3, GRID2, SLC25A3, PUS7, AGBL4, HK1, IQGAP2, RBPJ, CNPY2, EFTUD2, PSMB9, STMN1, CALM1, CSMD1, GSN, DES, TMCO1, AKR1B1, USP15, SAT1, AIFM1, FGL2, MTMR2, ENG, PRKAG2, PTGER4, EIF3H, CTNNAL1, PDCD6IP, ZNFX1, ARL6IP5, RAB5IF, PER1, PDCD4, CD47, WNK1, MYDGF, GLRX3, MEF2C, PPA1, NMI, GZMM, C1QB, EEF2, GPR15, DOCK8, PRKD1, ACKR3, VWF, NGLY1, INO80C, BCAS2, RPL12, DOCK9, RBBP4, RHEX, GJA4, CALML4, CTSD, ZNF521, UGP2, SLC60A1, CASP6, RPS6KA3, JUNB, CCNI, AP2M1, NRG3, UAP1, GOLIM4, DNAJC9, PCOLCE, BANF1, FAM174B, GSPT1, UBE2B, CAPN2, CWC15, KIF1B, DNAJB2, ARPC3, TAX1BP3, KLRB1, PIK3CD, SPARCL1, MYH11, ZBTB1, ATF3, NOSTRIN, COL5A2, SNTG1, PPP2R5A, EXT2, CAP1, FAM107B, CDK2AP2, CCPG1, EEA1, TMEM50A, TMEM258, TAPBPL, TAGAP, HS3ST1, RALB, LTBP3, RGS10, LGALS3, TMED2, SLC25A5, NUB1, RFTN2, S100A4, H2AZ2, GAS6, COMMD7, EDNRA, MPZL3, UBL5, ELMO1, EIF3F, FUCA1, TLR4, HPGDS, SERINC3, MFGE8, LDB2, BMP2K, MUSTN1, ADAP2, TFPI, CCT6A, RASD1, LRP1B, ATP1A1, SECISBP2, C5AR1, EML4, RNF152, HNRNPM, PMP22, SEM1, MANF, SPMIP1, ZFP36, DDAH2, SYNPO2, LSM14A, PYCARD, CNTNAP2, CAT, SPTBN1, ARHGAP10, PDCL3, FHIT, BIRC3, PECAM1, NANS, HTATIP2, HOXB7, JAM2, ICAM2, POLDIP2, ROMO1, PTGS1, S100A13, CTSK, NUCKS1, DMAC1, MYL12A, PSMC1, RGCC, ARHGAP15, IL33R, CTNNA2, HSPB6, MAF, TMBIM6, MSN, PTPN2, RPL19, HNRNPK, DYNLT3, ADGRL4, YBX3, NR4A1, PPP1R3B, CLINT1, EIF3D, MCTP1, ITM2A, ERC2, TSNAX, GPI, ARFGAP3, ELOB, EIF3A, EAF2, GADD45B, ARID4B, GADD45A, CRTAM, COTL1, FBLN1, OSGEPL1, PCF11, AFAP1L2, WWTR1, RBM25, CLK1, OLFML3, ACKR1, POLR1H, CAVIN1, COX5A, CYRIB, SLC5A3, PSTPIP1, LAMA4, TBC1D8, RSRP1, CD63, HDAC7, LAPTM5, GCC2, PCOLCE2, SELENOH, EIF4G3, ARAP3, MS4A2, IER5, UBALD2, PSMA7, RUFY3, RPS28, NDEL1, ZEB2, HDC, TRAT1, MYCBP2, DNAJC3, EIF5B, CDH13, SLC38A10, BIRC2, GMFG, BHLHE41, CFI, LRRFIP2, UBE2E3, JCHAIN, PRPSAP1, DDX5, VSIG2, PLSCR4, RBBP6, MYO3B, NR2F1, PKIG, ATP5MC3, STXBP5, TXNIP, ARF4, ABCA6, TOX4, RPS26, ANXA3, TPM2, ARHGEF12, SMIM10L1, ARGLU1, KCNIP4, MYH9, COLEC12, EPHA4, STN1, GSTA4, COL1A2, PLVAP, TMEM60, TP53, RPS11, ADD3, NMNAT3, C11orf58, PRDM1, LAMB1, REL, SRP19, ABCA9, RPL27, KANK1, TSPO, ITGA7, ASPH, TGFBR2, TMBIM1, CYTH1, RPL6, IRAK2, SLMAP, PLK2, ARHGDIB, SRGN, ATG3, PHACTR2, HNRNPF, TMED9, C12orf57, SSR2, POLG2, SNRPB2, ADGRB3, RASL11A, NDRG2, PAM, NFKBIZ, LGALS1, HSPA2, MORF4L2, RPL13A, TCEA1, LTBP1, DDIT4, PTGS2, ITM2C, ELL2, NUDT5, NFIB, SPARC, ARRDC3, SUGCT, MYOF, GLT8D2, ARL4C, GPD1L, SEC62, FIS1, PRKN, NUTF2, CCAR1, S1PR1, ATP6V1C2, MESD, MTCH1, THBD, CCT4, TIMM17A, PGRMC1, FBXO33, TKT, MMRN2, GPC3, SH3KBP1, MSMO1, SNRK, RBBP7, EIF3M, NEDD8, EPS8, NFKBIE, NETO2, VIM, ERGIC2, CCT8, VKORC1, CSMD3, YIPF4, CRYAB, PALMD, SDF2L1, SLAIN2, GLS, ARPC4, CNDP2, CANX, RAB5C, CD53, FBLN2, ADRB2, TBK1, ROBO4, PPP1CC, CREM, PREX2, EXOSC7, SFT2D1, CCT2, FGL1, SYPL1, ELOVL6, WWP1, DSTN, RGS2, RPS10, RPS20, MRPS24, SYTL3, CAVIN3, CD83, HSPA6, EYS, KLF10, TGFB1I1, ANP32E, NOP56, G0S2, FAM91A1, LAMP1, UFD1, RPL37, RBM42, HTATSF1, ST3GAL5, HHEX, FN1, TPP2, VAT1, CORO1A, CSRNP1, GATA6, SMAP2, SRSF10, PPP1R18, HAPSTR1, TENM2, RNASEH2B, PROM1, ETF1, BCL10, TIMP3, CLDN5, SNX9, SAR1A, RALGAPA2, TPR, SPESP1, CNP, PLPP1, AHCY, TOB2, PTPRC, CTNNA1, PPFIBP1, WBP2, FNBP4, UBE2T, DCC, RIGI, PGM5, ECH1, VPS26A, NDUFA1, LBR, RNF130, C1orf54, PLAC8, TNC, RAI14, DUSP1, ATP5IF1, CXCR4, C7, FZD1, DNAJA1, PSMB2, RUNX1, SRP54, ROBO1, TYW3, CYB5R3, ADAMTSL1, EEF1B2, FLNA, RPS9, GARS1, HINT2, WDR33, FERMT2, LCK, YY1, SDCBP, ZBTB35, CD200, ARHGAP30, LIMCH1, ATP5F1B, PYGL, TOB1, EIF3J, MYO5C, FBXO9, HSPA9, SOCS2, PTPRB, GUCY1B1, NDUFS5, RPN1, PLCB4, BOC, DNAJB9, CAST, LY6E, UFM1, ATRAID, AP1S2, ID2, JUN, PDIA5, IMP3, HSPA4, COX20, POLK, BGN, BAG3, CCDC71L, PIM2, EEF1D, OGFRL1, GABARAPL1, JPT1, CPNE3, TPI1, TAP2, ADIPOR1, ST6GAL1, STARD3NL, SOX5, POU2AF1, BNIP2, HLA-DMB, TUBA1B, TUBB2A, CD9, PLS3, ATP5PB, BMP4, ZBTB18, CHMP5, SEMA3D, SNX32, RER1, SSPN, LUC7L3, ANXA7, RRAGA, ZSWIM6, PRDX4, PNISR, FAM107A, CD40LG, ZBTB38, TNFRSF1B, ITPRIPL1, OSBPL9, SWAP70, BACC1, TLR2, ANXA5, TUT7, CD48, GATA2, CD86, YWHAH, DOCK1, IRS2, PSMB5, TG, CNTN4, PPP1R15A, PIK3CA, PSAP, MAP1B, EFEMP1, DPT, NDUFA8, EMILIN2, CDIPT, GPX3, HMGB2, RCBTB2, PENK, AHSA1, TXN, CALD1, UBE2E1, CCND2, VPS13A, EIF1, PLEKHO1, ITGB4, OGN, MRPL55, NME2, ATP2A2, LYN, KCTD12, RYR2, OPCML, LMCD1, ZPR1, KLC1, ART4, CCDC88A, ABI3BP, ENSA, SQSTM1, XPO1, NUPR1, EBNA1BP2, RNF26, SUPT4H1, RGS7BP, IER3, CLEC12A, ARL4A, REXO2, UACA, GPR183, PDLIM4, BBX, TMF1, MACROD2, SKP1, REC114, CAVIN2, SATB1, GALNT1, TENT5C, MAT2A, NAP1L1, RASIP1, TERF2IP, MATR3, CHD2, CFB, HNRNPR, HPRT1, EMC7, EIF4G2, SNAP23, TUBB4B, IL15, FIBIN, CALR, TXNDC11, SLK, ADGRG6, RAB13, SOX18, SRPRA, NR4A2, FOS, PIM1, CALM2, NAA15, SCAMP1, MGP, SDHB, FLI1, CMTM7, SOD3, PHYHD1, RPL4, FOSL2, RCAN1, TSPAN3, XBP1, FABP5, CLDND1, CTNND2, SRSF5, HOXD10, CFAP20, ERP29, RPS2, SDK1, ERG, SEL1L, RPLP2, CPE, LMOD1, SLA, HDAC1, PSME2, SEC61G, RGS1, PARP9, MMRN1, CNRIP1, FHL1, LAMTOR1, TJP2, STX3, STAB2, SCAPER, CSNK1A1, TUT4, PELI1, VDAC1, PEF1, ARPC5, PALM2AKAP2, CTSH, TENT5A, NR3C2, SMC4, UBE2H, SET, DNAJA4, ATP5PD, FZD4, DEGS1, GJA1, HSPE1, ITSN2, PUM3, PAFAH1B2, CYCS, SEPTIN7, INTS6, PTGR1, PPP2R5E, TBC1D9, ANXA2, LSG1, LMAN1, RPS14, USO1, LUC7L2, GRB10, FYB1, TMEM165, EIF1B, SRSF7, C8orf89, MYZAP, PTPN12, GPBP1, SLTM, PPP3CA, ACE, FRA10AC1, RIPOR2, NSD3, C1S, SLC29A1, RPL15, PDK4, ADIRF, STX7, TGFBI, SORBS2, AMIGO2, TIMP2, MASP1, VCL, MLLT3, CCNG2, FCGRT, PLAU, ETS2, LAMP2, DIPK1A, DNAJB4, SCP2, HSD17B11, EEF1G, PKHD1L1, SF3B2, CNBP, MAT2B, KDR, ATP1B1, TAF15, CXCL12, HSPA12B, NFE2L1, EFNA1, CDC42EP3, COX7A2L, TSPAN13, COXFA4, CHN1, RPL36, AKAP12, JUP, ITIH4, SPRY1, PLAT, IFITM5, CAV1, PHLDA1, RNF181, SEMA6A, PARK7, AZIN1, CCSER1, MICOS10, BRD2, TMEM256, APBB1IP, SLC1A5, UBE2J1, RESF1, ECSCR, MYO1B, RPS6KB1, TF, SERTAD1, SLC46A3, STK17A, TAP1, ACKR4, PRPF40A, FKBP2, PRKCB, ACTR8, PTPRCAP, ERLEC1, PDLIM1, ZC3H10, COQ2, FASLG, GRAMD2B, RND3, FRMD4B, DDIT3, HLA-DQB2, FUT8, SLIRP, TCF4, INPP1, CRIM1, ITGAM, GCNT1, TFPI2, RNASEK, ZMAT2, NDUFB2, ZC3H13, TLNRD1, PTP4A2, EDN1, CCR2, ARHGAP25, SFPQ, ZNF326, HMCN2, ADAMTS4, MEIS2, PRR13, LACTB, HSPA5, GIMAP8, FAM149A, IRF2BPL, EDEM2, MYLIP, FKBP3, MYL6, MEF2A, COL6A3, SESTD1, EDNRB, SERPINB1, JMJD1C, RELA, AFAP1L1, TIPARP, PLPP3, NDUFV3, ANO6, DDX42, NCKAP1, SP100, EWSR1, QKI, RPL24, PNRC2, ANXA1, FAP, DHX36, POC5, AKAP9, GLA, MBP, CHMP2A, NARS2, CD93, KCNMB1, MTHFD2, DPYD, HEXIM1, CCN1, VMP1, SRSF6, ELN, NUP98, COA8, SSTR3, FAM111B, HNMT, LPXN, NOS3, RFTN1, HOXD8, LMNA, RPL23, NKTR, LCP2, RPS12, ANKRD42, COQ10B, ATP6V1C1, MGAT1, CBL, HSPG2, MAPRE1, FABP4, STING1, KRT24, UTP6, CCNL1, MANSC1, CDC50A, SYS1, ARLN, NPR1, TAOK3, CAP2, AIF1, YWHAB, PPP2R5C, TP53BP2, FILIP1, PTPRE, HSP90AB1, CD2AP, PDE7A, RPS13, EIF5, SRRM1, USP7, MCL1, MASP2, OSTC, CCDC47, EPB41L2, LAP3, STK38, RPS6, KCNMB2, IGFBP7, DPP10, PHLDB2, DYNC1I2, CYP51A1, BTG1, SFRP5, RHOJ, BAZ2B, SVEP1, PCDH15, PRDX2, MACF1, BPTF, MACO1, MCAM, PGK1, RNF122, STIP1, PALLD, FLNB, APP, RPS19, VAMP8, ARF6, DNAJB1, EPS15, ADGRF5, NOX5, ACSL4, DNAJB11, EID1, SRSF1, RPL22, RAPGEF2, MMD, MDK, CTNNB1, LAMA2, SF1, RAB44, EIF3I, HSPH1, PON2, CLTC, PDE4D, PTGIS, G3BP1, OXR1, CFTR, TPM3, PDIA3, MDFIC, FAR1, CAPZA2, C1R, CWC25, TMED7, NUCB2, CYSLTR1, ABLIM3, ATP1B3, RNF167, FILIP1L, BASP1, DENND4A, ETS1, JAK2, ZNF503, TM9SF2, SLC39A10, EFEMP2, PTPN1, CLEC3B, ST13, FAM43A, SDC2, TXNDC17, KRTCAP2, ACADM, NRP2, SLC20A1, RHOC, HSD17B4, NCOR1, CD151, LTA4H, HSPB1, ZFAND5, RAD50, LMO4, TMEM140, RAB32, DDX17, UCP2, SMAD1, ACTA2, GPX1, SIK1, ACTG2, SLC7A7, ATOSA, CNTN5, NFKB1, PROX1, ATF4, LAMTOR4, EIF3K, AHNAK, NDUFB1, RPL28, DPP6, COX17, MPDZ, BCAP31, ISM1, FGFR1, MARCKS, MYO6, MEDAG, NSRP1, FYN, RAB27B, LRP1, STAT4, FBL, GSTO1, APLP2, SNAI1, PICALM, ALAS1, OSMR, NELL2, MDH1, ITGA9, SEL1L3, CTSC, KLF6, RUNX1T1, VRK2, RFLNB, SNF8, CCDC146, POLR3GL, PRRC2C, PKP4, CPVL, CITED2, PSMA4, LDHA, UGCG, VCAM1, RANBP9, SYNE2, CAMK2N1, CCNE1, CTSW, MYC, PSME1, FNBP1, IFNGR1, DOP1B, SOCS3, RARRES1, COP1, DSE, SETX, PTP4A1, SRSF4, TUBA4A, TRIP10, ERGIC3, DLL4, ENPP2, TMED10, AOAH, ARHGAP21, SGCZ, ALPK2, S100A16, PLBD1, TMTC1, RPS27L, IFI6, MRPL52, NHERF2, RBM34, RPL29, BCAM, UBE2D2, GPC5, RBM4, CDC42, LAMTOR5, TOP1, SLC35D2, NET1, ATP5PO, SNX2, BTK, NDUFB5, SMYD3, MRC1, IL7, ALG5, RIPOR1, CYSLTR2, SRI, SLIT3, BTF3, BUD23, UBA52, WDFY4, H2AC21, FZD6, RASSF9, LTAP1, SERPING1, KCNJ2, MYO5B, DOCK11, CEP295, EZR, OCIAD1, CRELD2, ISCA1, PLXND1, RAB11FIP1, A4GALT, RHOH, CACYBP, SON, MAP3K8, RPS7, PDK1, MTUS1, NFKBIA, TRA2B, BLNK, SSR1, TRIM16, ITGB1, UBAP2L, ACTR2, SEC61B, CAPG, AFDN, SEC11C, LAMC1, RPS16, CD82, CFP, MGST3, C5AR2, JUND, IFI30, RPL26, PRKAR2B, SELENOF, TCP1, EIF2AK3, PTTG1IP, COL3A1, BCL3, ENY2, MORF4L1, RALGAPA1, IL6ST, OSTF1, SDHC, ILK, FXR1, SSR4, HSP90B1, SPTSSA, IRF1, SERPINF1, PSMC2, BCLAF1, GNA12, CHD4, ROCK2, TRIP12, TAGLN, MRPL58, UBA2, HBP1, CKB, MSL3, B2M, CD69, ECM1, ARHGEF2, GHITM, GIMAP6, FAM162A, PTPRT, CRYBG1, FBN1, ACTN1, SQLE, RPL7, COX5B, PCDH7, MFNG, PEBP1, C6orf62, CTDSPL, NREP, KMT2E, STOM, INPP4B, VGLL3, ZFYVE21, GNG11, GINM1, HTRA1, DPYSL3, YWHAQ, RAN, CERS2, RTN3, YEATS4, PIM3, VAMP5, ALDH1A1, COL6A1, ALDOA, BZW1, PSMB8, TEX14, DLG2, DOCK10, ZBTB22, CLIC4, CD81, RALA, MFAP4, SCARF1, RRBP1, AMOTL1, PPP1R14A, TLN1, TIPE3, HCLS1, RELN, GNPTAB, SYTL2, DNAH14, COL4A1, RASAL2, SAP30, N4BP2L1, ESYT1, GPCPD1, SLBP, KIT, EVI2A, RBFOX1, DCN
